Paper: PMC12032803
Source: Rummagene, which extracts columns of genes from supplementary tables. Genes are given as human symbols even where the study used another organism, and not in the table's order.

Column: 12985_2025_Article_2746.nxml-Table_1-Gene
Genes (7): CPSF4, MKRN1, PPP1R10, RC3H1, ZC3H15, ZC3H18, ZC3H8

Column: 12985_2025_2746_MOESM1_ESM.docx-0-Gene
Genes (21): CPSF4, DHX57, HELZ, MKRN1, MKRN2, MKRN3, PAN3, PPP1R10, PRR3, RBM22, RC3H1, RC3H2, TRMT1, UNK, ZC3H13, ZC3H15, ZC3H18, ZC3H4, ZC3H6, ZC3H8, ZGPAT
